Source: Rummagene, which extracts columns of genes from supplementary tables. Genes are given as human symbols even where the study used another organism, and not in the table's order.

Genes (1795): BRD3, ACTN1, GOSR1, BSN, DRG1, CUL4A, FOXK1, COX20, MYL6, RPS8, FBXW11, MCM5, EXOSC10, DSC1, HAUS8, MYH14, LENG8, NAP1L4, CHERP, SRPRB, TSR1, MRPL38, UBN2, VCP, RER1, TIAL1, CHCHD3, BCL10, KIF23, SMC5, EMC7, U2SURP, OAS3, GATAD2B, UPF3B, SFXN1, GNL3, EP300, SPTLC1, MRPL34, TMEM43, GAR1, CNOT9, PTPN6, NUP153, NDUFS2, STOML2, ERCC3, TBCB, CRKL, BRD4, ZNF451, NSMCE2, RO60, EIF4E2, PSTPIP1, PHKB, LBR, TUBGCP4, ZBTB2, PCMTD1, FAM133B, PRPF6, CASP14, GSK3B, DLST, EIF3I, MSI2, PRKDC, ECI2, ENY2, TNRC6B, THAP11, DHX16, HADHA, TFIP11, GTF2I, THOC6, SSB, LCK, PDCD6, ANXA6, RAN, SNRNP27, MED15, NUP35, PTCD3, BRIX1, HADHB, NCAPD2, TRAF5, SUPT16H, MRPS2, ANK2, EPB41L5, YWHAE, H4C1, EIF3A, HNRNPH3, PDRG1, GNL3L, SNRNP70, CCDC134, PFDN5, MRPS24, SMARCB1, CCT8, G3BP1, GEMIN4, MSL1, PRDX2, SNRPD2, TFRC, EIF5, MRPS16, MGST3, DHX8, SS18, YBX3, RAD23B, WDR77, SNRPD1, DNAJB11, DOCK10, DCD, DNAJB1, DNAJA1, PCMT1, RPN1, YTHDF3, BCAS2, AK2, TANK, RCC2, MB, PDAP1, RPS27L, RPS29, UBE2I, FAM120A, R3HCC1L, RTCB, ZC3H11A, NUDT1, CCT2, RNPS1, SLFN5, METAP1, ATP1A1, PATL1, FBL, CWF19L2, CLIC1, RALA, MAST1, DARS2, PEX11B, AURKB, BUD23, BLMH, HNRNPR, ACIN1, CSNK2A2, UBTF, SKA3, SF3B1, MYH10, KHDRBS1, RBM14, PRPF4, CD2BP2, TOMM40, CAPZB, PHB2, PAK2, PRPF38B, RPL3, ADD2, TAGLN2, DHX9, COX7C, HJURP, CNOT1, ASCC3, FUBP3, TMEM214, RFC4, SETD1A, PPIA, DTX3L, SRSF3, RBM34, NIP7, YARS1, TECR, RBM10, SRSF2, EPRS1, RPS18, TMA16, FIBP, WAS, MARK1, ATP6AP1, ATXN2, ECT2, RSRC2, MTRR, RPS28, ATL3, CBX3, YWHAH, DDX5, TMEM97, SYK, CGGBP1, CLINT1, ANXA1, MRPS9, WDHD1, EIF4G1, TMEM33, SMARCA4, RBM33, SREK1IP1, FBXO31, CYBC1, MCM4, COX4I1, DDX21, DDX46, SGPL1, CLASP2, DDX1, STIM1, COL1A2, ATP2A2, ASF1A, KRI1, ARID1A, LARP4B, TSN, PRRC2B, ANP32B, TFEC, KIF2A, EXOSC9, ARL6IP4, POLR2H, RPL13, RBM39, EIF2D, TOR1AIP1, VBP1, SLC3A2, MARK2, SBSN, SCO1, YWHAZ, NIFK, ELOVL5, HSP90B1, CXCR4, NDUFB6, APEX1, TMPO, DNAJC10, KAT8, SLC39A9, TUBGCP3, THRAP3, OSBPL3, LYZ, CHTOP, SAMM50, ILF3, PARP2, GSTP1, COTL1, KDM1A, GIGYF2, DPM1, GPATCH8, KCTD5, LCP2, SF3A2, IKZF1, RPL6, CISD1, MMGT1, FLNA, EXOSC2, COPB1, POLDIP3, RBBP7, HSP90AA1, ARHGEF2, ARCN1, FAM32A, TMEM165, EMC8, MYB, PROSER1, POLRMT, SLC12A2, MANF, RPS21, MRPS30, ANAPC10, PCGF1, SMARCE1, UHRF1, APC, BYSL, PSMD6, TRIP13, SNRPF, HMMR, VAV1, GZMA, NUCLEOLIN, PIGO, RFC3, CALR, SPCS1, RPS2, HNRNPH2, ARID1B, PRMT6, CC2D1A, ALYREF, CCDC86, ZNF24, RNF40, ARHGDIB, SFSWAP, RNASEH2B, HNRNPAB, TRIR, RIF1, PRKCSH, BID, RCN1, DNAJA2, DDX55, SLC39A7, FH, MSL2, GIMAP1, CCAR2, ZNF346, SMCHD1, NUP93, PARK7, USP39, ERH, KIF18B, GIT1, HSPA8, GTF3C1, NKAP, WDR36, MNAT1, SCAF4, LONP2, ORC5, PPIF, RAVER1, RBM3, RPS3, MPHOSPH10, EIF4A3, PDE4DIP, AP3B1, TIMM50, LMO7, SRPK2, HNRNPF, POLD1, VDAC3, ERGIC1, LARS1, RBFA, AP1M1, DIAPH1, RRP12, ADAR, ASCC2, MTHFD1, GCDH, ABCE1, STT3B, PABPN1, FTSJ3, RALGAPB, GTF2H1, EWSR1, DIMT1, WARS1, CLPTM1L, CYC1, KLC1, SEH1L, TRAPPC5, ACTR2, PNP, TOMM7, PDHA1, CD3E, NOP14, GTF3C5, SMC1A, PFKFB4, RPRD1B, HDGFL2, TPD52, RPAP3, GTF2F1, TAF3, MATR3, GPI, DAXX, RRM1, POLR1F, RPL14, SP110, UBE2S, TGM1, BAG2, RAB10, NDUFA9, COX6A1, HACD3, RPL9, AKAP13, ZRANB2, ANP32A, PDS5A, PLRG1, TLN1, FDPS, PACS1, PHC2, SF3B2, PEX16, NDUFA8, SKA2, SLC27A2, SYNCRIP, FAM76B, ACO2, CCNT1, STMN1, HIRIP3, SON, ORMDL1, RALY, SF3B5, MSN, SNRPB2, H3-7, PPP1R10, SDAD1, DNAJC8, PRPF19, CDC73, VASP, SLC16A1, TPI1, ARF4, ZBTB44, SMNDC1, MAP1S, LIG3, FUS, HP1BP3, EIF4A2, RPL21, MRPL46, UBAP2L, SIN3A, IMMT, TCP1, PSMD9, TRA2B, TYMS, PHF5A, SMARCC1, DYNC1LI1, IRF2BP2, PPP2R1A, RPL28, NCAPG2, HMGA1, NDUFV1, PNISR, RPL15, GTF2H4, LASP1, PKM, CRYZ, CKAP5, SREK1, ZYX, POF1B, TUBB4B, ABHD14B, CS, LEO1, CISD2, RPL12, HSPA5, TCOF1, LIME1, TLE5, RPS15A, SCD5, POLR2A, CHID1, RFC1, MRPL12, NLGN4Y, ELOA, RAB14, CDC20, NDUFA6, RUVBL2, EIF5B, RFC5, ZNF598, CARS1, DSP, CPSF2, RPL10A, TXLNA, MTPN, PLEC, PERP, MRPS35, SLC25A3, PHKA2, HSD17B11, IDH2, LEF1, DDOST, PTMA, RBIS, ZCCHC8, PFDN6, KPNA3, ZNF217, RCSD1, SNRPD3, GTSE1, RANBP1, PSMC1, HELZ, IK, ACTN4, PURA, KLHDC10, MRPL28, HAL, RBM17, TPM4, MED1, NONO, ATP6V0C, SARS2, MRPL4, TRIM25, MRPL50, PRMT1, KIF4A, RPL5, UPF1, ESYT1, DHX30, SH3BGRL3, PPA1, HNRNPK, DKC1, SCFD1, UACA, FARSA, MRPS14, MTCH2, GBF1, TMED10, UTP18, DECR2, HVCN1, MED28, TSSC4, DNAH5, RSRC1, FAF2, PSMD11, MALT1, MRPS6, ZBTB21, SOX1, UQCRC2, ACTL6A, NCAPG, HSP90AB1, PNN, ELMO1, GSTO1, CEP85, GTF2F2, FLII, PTRH2, GAPDH, ADD1, DERL1, CNP, MAD2L1, HNRNPA0, TBCA, IARS1, TOMM20, KIF14, MTFMT, SAMD9, UTP4, PRRC2A, DNMT1, CMSS1, BLTP1, MRPS5, ADNP, GGH, EEF1G, DDHD1, MRPS10, CDKN2AIP, PCBP2, HSD17B10, PES1, ADA, AIMP2, DPY30, RBM28, CAT, WDR3, HCFC1, CCNK, PRKAR1A, HINT1, NIPSNAP1, AHNAK, MYBBP1A, NRDE2, ACAP1, HNRNPA2B1, HLTF, RPL35, RPS14, SF3B4, RPL32, CCT7, MYO18A, PTPRC, CHLSN, KPNA4, DOCK11, HNRNPD, VARS1, UNK, WDR5, RBBP8, BRD2, SRP72, RAE1, RPL19, EEF2, RPS27, PRMT5, RPS23, ACTR1A, NCBP1, ACTR3, PSME1, TGM3, ZAP70, MIF, ZC3H14, TERF2, PTPN18, MRPS23, SRSF5, GAPVD1, GRWD1, PSMC6, CD247, GRPEL1, RPL24, DAP3, MAP4K4, PUM2, NCAPD3, EIF3L, CORO1A, GOSR2, MED23, KLHL22, PSMC5, DPP3, DNAJC2, TIMM23, MCRIP1, TOP2B, P4HB, DSG1, XRCC6, MICU1, PSIP1, MRPL19, CLPB, HNRNPU, CELF2, EBNA1BP2, SPDL1, STX5, SARM1, OCIAD2, ARHGEF38, WDR12, MKI67, CARMIL2, DBNL, IBTK, LRRC47, ARPC3, MAP4, KRT2, RFC2, SNRPE, EIF3M, DNAJC13, RPL35A, PARP1, MFAP1, RPL27, RPS19, RBM42, COPE, OR4K17, SEC16A, VDAC2, MTA1, SF3B3, RNF2, MCM3, EDC4, TOP1, RARS1, LSM8, SPTBN1, MRPL20, DCAF1, LCP1, GPATCH1, CWC22, HDAC1, COX6C, SRSF9, PCMTD2, RPLP2, RUNX1, DCTPP1, SH3BGRL, NCCRP1, H2AC21, DNAJC19, EIF2B2, BSG, POLR1C, NME1, AP2M1, SEC61A1, PA2G4, PRRC2C, BRD9, SAP130, RPL23A, NKAPD1, SPN, H1-10, YWHAG, SCNM1, SMU1, GIMAP2, AGO3, SETDB1, NDUFB4, CWC25, CYB5B, MED14, MPRIP, THYN1, MRPS33, CSK, AGO2, OSBPL7, AURKA, RING1, ACAT2, HNRNPL, NUCKS1, THOC2, CCDC12, ARPC1B, ABCA12, RABL6, RRBP1, FKBP8, CPVL, YWHAB, MRPS12, ATP5F1C, PDS5B, SPAG5, LSG1, IKZF3, PFDN1, RPN2, KIF2C, CAPZA2, NCLN, DDX6, ASAP3, EXOSC6, MAT2A, H1-2, SSRP1, PPP1R35, EXOSC1, MRTFB, TARDBP, DRAP1, RAD50, DDX20, SF3B6, PYCR2, GDI2, SRRM1, NOL7, RNF41, CWC27, PSMB6, RAP1GDS1, ERC1, KIF5B, FBXL3, MTA2, PHF6, FARSB, ARHGDIA, YME1L1, WFS1, SMDT1, PGD, DUT, TXNDC17, TCF7, CPT1A, BAIAP2, NDUFS1, DEK, UQCRQ, SF3A3, CDC5L, ALDOA, ELAVL1, KNSTRN, RAI14, NPM3, ZGPAT, DMAC1, NTPCR, ERG28, SLC25A11, LGALS7, EIF3E, SARNP, FNBP1, NCBP2AS2, NUDT21, COPA, G3BP2, APIP, EMD, DYNC1I2, EEF1B2, HIRA, TBL2, NHERF1, DCAF7, CSRP1, CTR9, CACYBP, PCNA, FTH1, ZNF787, AMZ2, HSPB1, SLC25A46, MRPS18B, ELOC, NOSIP, EPB41L4B, MTDH, NDC1, DNAJC7, PRPF38A, EZR, SRRM2, RTN4, ENO1, SART1, MUS81, LDHA, SLBP, G6PD, TBL3, CLNS1A, PPIH, RPL10, ACLY, SNRPA, SUMO2, MSL3, PSAP, HSPD1, SKIC8, GTF2E1, RPS13, MTHFD2, PCID2, CRBN, VMA21, NAP1L1, SNRPA1, SCCPDH, MRPS7, RTF1, CDK6, MED24, ESYT2, NUDT16L1, AP3D1, SRPK1, CPSF7, IFI16, CBX4, RASAL3, ABCF2, BOD1L1, HYPK, PPP6R3, ATP5PF, CKAP4, TAGLN3, ZMAT2, SETD2, PCF11, DIAPH3, RPL22, EIF2B4, TAOK3, ATP6AP2, MRPL57, HAX1, NDUFS6, NEMF, RPS11, SMARCAL1, HNRNPM, KIF11, COPB2, TNRC6C, NOP2, CMAS, MYCBP, SMC3, SRSF1, DIP2B, RCN2, SKP1, SRSF10, DDX24, BCOR, TK1, FKBP4, DHX15, ABCF1, CTCF, COXFA4, PELO, CSE1L, CANX, EVL, S100A7, PCM1, TAF2, SLAIN2, LRRFIP1, NOC4L, TFG, HSPA14, RRP1B, BANF1, MRPS11, EEF1D, BCAP31, WDR1, IMPDH2, PGK1, CLN6, CD3D, MYH9, RINL, PQBP1, LDHB, FBF1, ATP5F1D, WDR6, SRSF6, STAU1, TKT, PAICS, KLF16, IPO9, MED6, KPNB1, MRPL45, CEP170, AHCY, RPS9, LMNB1, UBA1, DCTN2, PNPT1, CAD, FABP5, UCK2, TTN, PRR36, AGK, THOC7, PAXBP1, MCM6, TARBP2, UBAP2, FAM20B, SNRNP200, ATP5MK, CHTF8, ZNF66, PFN1, BZW2, EXOSC3, RNASEH2A, RBM8A, NACA, U2AF2, ANP32E, RBBP6, NPM1, CKAP2, CDK2, YBX1, DCAKD, PRDX5, ZC3HAV1, PCBP1, NOP56, SLC25A5, UBR4, GTPBP4, TMOD3, FEN1, TSLIG3A, MRPL16, WDR83, DDX42, POLR2B, DDB1, CORO1C, CNOT2, CAPN1, DBI, PSMD3, STRAP, SLC35F6, SSR4, RPL36, PYCR1, TMEM41B, SFPQ, MYL6B, YTHDF2, RPP25L, GYG1, UFL1, KHSRP, RPS25, NUFIP2, COL10A1, POLR1B, SNW1, LAMTOR5, DDX18, HSPA9, SMC2, MAGT1, RHOG, CXXC1, FLYWCH2, RAB8A, MRPS25, LETMD1, DARS1, DAD1, SSBP1, EXOSC7, ITK, PAFAH1B3, LUC7L3, PAF1, S100A9, PTDSS1, ARHGEF6, ACOT7, ILF2, ERCC2, CPSF6, CLASP1, ZCCHC3, CALU, SEC63, SZRD1, RNMT, ATP5PO, STEAP1, CHAMP1, CSTB, PFKP, SERPINB12, TXLNG, MED11, COL1A1, RPL34, ATP5F1A, UBN1, NEK7, DIS3, TRIM65, TRIM21, DIABLO, AP2A1, CCDC124, TRMT112, BCR, NMT1, ANKS1A, SUN2, WAC, MRPS31, YTHDC1, H1-5, HMGB3, WDR76, PPP6C, NDUFB10, CTNNB1, AZIN2, MAGED2, IKBKE, PPIB, ARHGAP15, MED17, RPS5, LRRC59, ANKHD1, SLC25A10, HYOU1, XAB2, YARS2, PSMD2, CRIP2, LDB1, PCNP, GSPT1, SF3A1, ORC3, PSMD13, PPP6R1, USP10, FMN2, OBI1, VPS35, SDF2L1, PKP1, SORT1, CNOT10, SF1, LSM12, MAPRE1, REEP4, SDF4, IKBKB, EXOC1, SART3, EIF4A1, ZCCHC10, PHGDH, ASH2L, NOLC1, LARP1, YWHAQ, KIF22, RIOK1, PSMA3, PSMA5, EIF3H, CHD1, RPS7, RBBP5, MAPRE2, CNN2, DDX50, RIOX2, FHL2, ATAD3A, MRPL3, C19orf53, FASN, TTF2, FADS2, GFPT1, NDUFS3, NSF, HAUS4, MYO1B, SYF2, ORC6, STMN2, MORF4L1, SPTAN1, NUDC, PIN4, RPL11, KIFC1, SMARCD2, XPNPEP3, FAU, PSMC3, SRP9, ATP5PB, EIF3G, SURF4, TOE1, TIPRL, AGO1, FLOT2, SND1, DMWD, RPL26L1, CFL1, MED8, CSDE1, ATP5IF1, CARHSP1, ERLIN1, PLGRKT, EIF4E, TOMM5, TAL1, MRFAP1, HNRNPDL, TRIM28, MED4, TBC1D1, KTN1, TXN, CLTA, PNKP, DENR, RPS6, MCM7, HNRNPA3, ZBTB25, ATP5PD, TIMM9, TJP2, CCDC138, CARD11, PBRM1, POGZ, PRKRA, PGAM5, ESD, CSNK1A1, TOMM70, TNIP1, FUBP1, MACF1, RPL7, RPL18A, GEMIN8, CCT5, LAGE3, RECQL, EIF2A, CLTC, TPP2, RPL31, MRPS22, SMC4, NELFB, SUZ12, CAP1, SOD1, POLR2E, KPRP, DHX35, RPL36AL, VAPA, COX7A2, DDX47, MOGS, RBM26, XPO1, DDX39A, BTF3, DHRS7, TAF6L, PSMA6, NARS1, TCERG1, IQGAP1, PSD4, CCT6A, EDC3, GDPD4, HNRNPH1, YTHDF1, NUP205, HIGD1A, FKBP3, ERLIN2, GATAD2A, RBM27, LZTS1, GTF2H5, SCAMP3, STX17, EIF3F, ESRRA, H1-4, RPA1, C11orf98, UBASH3B, PGM2, MAZ, CCT4, SORD, NAT10, HNRNPUL1, UPF2, HMGB2, UBASH3A, THUMPD1, AIFM1, PRPF40A, LANCL1, CARNMT1, PRDX3, SACM1L, DBT, PRC1, CLTB, NOB1, BAZ1B, TALDO1, SAP30BP, GTF3C4, POP1, NCAPH2, PTMS, PPIL1, RBM25, IPO5, YY1, SEC61B, GMNN, TM9SF3, STRBP, MDH1, TRMT1L, U2AF1, CAPRIN1, LYAR, MT-ND4, WBP11, PGAM1, GOLGA3, KEAP1, EIF3D, CDV3, PPIL2, JUP, HSPA6, DDRGK1, ZGRF1, ETS1, DNAJC9, FBXO21, CAPZA1, SLC35E1, UTP25, DSC3, RBBP4, ARPC2, RPL30, KPNA2, AHSA1, SPC24, ATXN2L, MRPS28, PTGES3, SDHA, TRAF2, HSPH1, PDHX, USP7, LMAN1, ZNF207, MRPL11, SRP14, ENDOD1, HDLBP, TACC3, ETF1, UBA2, SPCS2, POP7, EIF4G2, PABPC4, PNO1, MDH2, FIP1L1, PTBP3, ZBTB16, COX5A, PYCR3, TPX2, PPIG, MRPS27, ACADVL, USP14, TERF2IP, FAM162A, HSPA4, PDIA5, MFF, PPM1G, RAMAC, RPL29, APEH, MCM2, C1orf35, IGF2BP1, PPP1R12A, AQR, HELLS, RPS3A, EBP, PSMC4, SLC25A1, NUDT5, SLC25A6, NASP, LARP4, TUFM, RPS12, FKBP11, DDX23, HDGF, SMARCD1, GRSF1, CHEK1, EXOSC4, AIP, HARS1, ETFA, DPYSL2, RPA2, SMARCC2, MTREX, MT-ATP6, SHMT2, NLGN2, TRRAP, ZNF22, NAF1, LSM14B, DYNC1H1, DHX29, DHX36, MRPL37, HBS1L, COX5B, SNX24, PDCD5, RPL4, STAU2, PUF60, CIRSR, MRPS34, GMIP, NIPSNAP2, NDUFAF2, C19orf84, ARHGEF1, OTUD6B, RACGAP1, CRNKL1, IGF2R, AAAS, NCKAP5L, KCNAB2, TIMM44, TUBGCP2, PDIA6, SRRT, TMA7, RSBN1, RPL18, HTRA2, CUTC, B2M, MRPS26, RB1CC1, DDX41, TRAM1, SERBP1, TSLIG2, VPS51, FMNL1, WDR82, PSPC1, EIF4B, RPL37A, LTV1, FBXO6, INTS6, C1QBP, NDUFS5, PHKG2, FANCI, SPTLC2, TMSB4X, RAB7A, RPL38, VDAC1, HINT2, SHKBP1, TBC1D10B, XRCC1, CAPG, SHARPIN, MARCKSL1, DPF3, ZC3H15, EMC1, METAP2, FLOT1, PRPF31, DNAJA3, RACK1, LRPPRC, DOCK2, RRM2, RP9, RPL23, MOV10, RNF213, MED27, RPL8, SRSF4, OXA1L, BRD7, XRCC5, NCAPH, EEF1A2, ZNF618, CHD3, MAGEA9, NEDD1, GIT2, AP2A2, RBCK1, PHB1, S100A8, PAFAH1B1, CDT1, MRPL17, COPS5, ARID2, RPS24, NSUN2, TAF15, FAM184A, IGF2BP3, ARHGAP4, DCP1A, EMG1, EFTUD2, VIM, RB1, SASH3, EIF2S2, TPP1, MARK3, XRN2, ZNF512, PDIA4, CRIP1, LUC7L, GRN, UBR5, RPS20, SRSF7, TSLIG3B, BAP1, AIMP1, DCP2, RCC1, SYNE2, RPA3, NUSAP1, CUL4B, ZC3H4, ATP5MG, NOPCHAP1, AFG3L2, UQCR10, PDHB, C12orf43, SUB1, AP3M1, CACTIN, IDH3B, TPT1, BUB3, PRDX1, SLC25A4, HTATSF1, RPL26, LETM1, ELMO2, SERF2, FERMT3, CFAP20, EEFSEC, NUMA1, SMIM11, CBFB, TMEM109, EIF2S1, ATP5F1B, PREB, MED18, PRPF8, VRK1, RPS15, MYO9B, TUBB, EIF6, ARHGAP45, NLGN4X, GCN1, HSD17B4, LSM14A, NSMCE3, RTN3, ITGB2, DECR1, ARG1, AKAP1, LSM7, NAA10, SIPA1L2, ELOB, KDM2B, SAP18, DYRK1A, PYM1, STIP1, DAZAP1, PRP4K, PSAT1, SEC61G, SNU13, TRIP6, RYBP, BOP1, DPF2, NUP50, VAPB, EIF4H, CCT3, CIT, AGPS, NELFA, SEC22B, NELFE, CNOT3, SKA1, DDX17, TRIM27, RUVBL1, PARD3, PTBP1, SLC16A3, SRSF11, SLIRP, RTRAF, SIX6, RPL7A, MRTO4, CCNB1, EXOC4, CYB5R3, CALML5, PDIA3, SHMT1, NDUFA13, ARL1, CABIN1, MORC3, SPICE1, SPOUT1, CCDC186, TARS1, SLC25A17, TRIM4, SAE1, CASC3, PINX1, BCKDK, FXR1, ZCCHC17, CHD4, HSD17B12, SRP54, ATP2A3, ECH1, KARS1, ARGLU1, ATIC, NDC80, PSMC2, RNASEH2C, PFKFB2, WDR48, TOP2A, MPC2, DCTN1, EIF3B, MRM1, ANKRD28, ATP2B4, MYO1G, KATNAL2, AP2S1, LAMC1, UNC119B, NOP58, RPL27A, PWP1, UQCRFS1, SRP68, LPXN, RBMX2, METTL15, EDF1, SLAIN1, PLK1, GTF2H3, GANAB
Column: 18_2022_4154_MOESM1_ESM.xlsx-BCL-IP_WT_PI_vs_US-Gene_names; 18_2022_4154_MOESM1_ESM.xlsx-BCL-IP_PI_WT_vs_D136N-Gene_names; 18_2022_4154_MOESM1_ESM.xlsx-BCL10-IP_log2_fold_change-Gene_names
Caption: Supplementary file1 (XLSX 1032 KB)

Paper: PMC8803816
